Paper: PMC12628396
Source: Rummagene, which extracts columns of genes from supplementary tables. Genes are given as human symbols even where the study used another organism, and not in the table's order.

Column: 10238_2025_1921_MOESM2_ESM.xlsx-Sheet1-GAPDH
Genes (273): MED24, B3GAT1, NASP, B3GAT3, TPR, GALK2, GPR87, ANG, GCKR, NUP107, GNPNAT1, SPAG4, RB1, PKP2, PMM2, GUSB, DDIT4, PKM, SLC25A10, GAPDHS, DCN, PSMC4, TXN, ABCB6, CHST1, NANP, BIK, HOMER1, GCLC, ARTN, TGFA, SRD5A3, HMMR, SLC25A13, NUP42, LCT, ERO1A, SOD1, CLDN9, P4HA1, TGFBI, NUP54, CDK1, GOT2, TPBG, GPC4, PRKACG, NDC1, PGM2, BPGM, CTH, VCAN, EFNA3, PFKL, RAE1, PC, CHST4, IRS2, AK3, NUP43, GNPDA1, NUP88, GPC3, GLRX, ADPGK, PRPS1, DSC2, NUP160, ALDH9A1, HHEX, SLC2A1, STC1, MIF, NUP155, MDH2, PFKM, MIOX, KDELR3, PAM, PRKAA1, CHST6, PRKACA, SOX9, AAAS, GMPPB, PPP2CA, CHST12, OGA, AKR1A1, ISG20, LHPP, HDLBP, NUP153, NUP58, CHST2, HS2ST1, AGL, COPB2, PRKACB, ALDOB, PLOD1, PAXIP1, NUP210, LDHA, GOT1, CYB5A, GPC1, LHX9, TPST1, NUP93, IL13RA1, STC2, CHPF, GPI, CENPA, ARPP19, NSDHL, PPP2R1B, PGM3, GPAT3, ALDOA, GALK1, STMN1, GNE, HAX1, SAP30, COG2, B3GALT6, PPARG, ANKZF1, SLC16A3, POLR3K, MET, PGAM1, SLC35A3, TPI1, IER3, TALDO1, SEC13, ANGPTL4, MDH1, SDHC, PYGB, AURKA, ME2, EGFR, VEGFA, CD44, KIF20A, ALDOC, ENO3, IGFBP3, EXT1, TKTL1, PPIA, GPD1, GNPDA2, KIF2A, B4GALT2, POM121, G6PD, ZNF292, SDC1, CITED2, ADORA2B, SEH1L, OGT, GFPT1, LDHC, CACNA1H, CHPF2, CLN6, AMDHD2, COL5A1, NUP85, MPI, B3GNT3, PFKFB1, PPP2R5D, NDUFV3, PGLS, MERTK, FAM162A, GAL3ST1, NUP37, GAPDH, ECD, PKLR, PGM2L1, RPE, GYS2, AK4, NT5E, B4GALT4, B4GALT7, CLDN3, CASP6, FUT8, XYLT2, GYS1, DEPDC1, ALDH7A1, IDUA, IDH1, NAGK, RANBP2, NUP214, PFKFB4, HK2, RRAGD, EGLN3, ENO1, NUP205, NOL3, PGK1, PGAM2, RBCK1, TP53, NDST3, NUP35, RARS1, NUP62, POM121C, TFF3, PFKFB3, GMPPA, B4GALT1, PHKA2, PYGL, UGP2, QSOX1, GCK, ME1, PLOD2, ENO2, HK3, GALE, DPYSL4, FKBP4, CXCR4, PFKFB2, SLC37A4, NUP188, ALG1, PPFIA4, PFKP, PPP2CB, VLDLR, DLD, SDC2, HSPA5, HK1, NUP50, PGK2, EXT2, PGP, HIF1A, AGRN, FBP2, NUP133, BPNT1, NUP98, CAPN5, ELF3, MXI1, SDC3, UAP1, GLCE, P4HA2, GFUS, PPP2R1A, PDK3, HS6ST2
